Paper: PMC8260944
Gene lists read by software from the paper's tables and supplementary files (Rummagene). Names were converted to human gene symbols, whatever the organism studied; row order is not kept.

Column: Table_1.docx-0-GeneSymbol
Caption: of 39 (range from 32 to 54) in lymph node and brain metastasis ( **Supplementary Table 1**)  Click here for additional data file
Genes (118): ZNF750, PRODH, SETD2, LARS1, PLAAT3, LINGO4, TTN, TAMM41, P2RX1, TLR7, TMTC3, GCK, NES, C6orf132, DDX20, CCDC92, BIRC6, OR51B6, INSR, KCP, SYNPO2L, HOMEZ, SYDE2, FLVCR2, SLC7A8, INTS13, P3H1, TENM4, NFAT5, ZNF638, RAD50, FLNA, DUOX2, ZNF573, CDK4, PLK4, DNAH11, HMCN1, SP3, CALR, CIT, TMEM131L, CDK16, AMOT, OSBPL7, UBXN11, TCHH, MDC1, FLT1, FLVCR1, ZNF841, DOCK8, DNAH7, NEK2, FOXM1, APEX2, EMP1, AGMO, RAB11FIP4, FKRP, C8orf82, SERPINB9, KCTD19, TAF4, NOTO, NBAS, SLC27A3, HASPIN, SPTLC2, CSTF2, DCHS2, PPP2CB, XPO7, KAT6B, GPR179, INTS6, UBN2, FNDC1, PTGFRN, BOC, ITGAX, DHX36, ZNF518A, GGA2, ZMYM1, BMPER, SAMD4B, TRPA1, CAPN1, LMBR1, PCDHB16, ELF5, LIMCH1, NSD1, KIF1A, NUP153, CYP2D7, SPINK5, NIN, RMI1, UBN1, SCN1A, MAP7, USP9X, WAC, ANKS1A, OR11G2, KDM6A, COL12A1, PCSK4, TSC2, BRWD1, WDR35, TP53, PPP2R3A, TSHR, CSNK1A1, CRYGD
